Paper: PMC6713504
Gene lists read by software from the paper's tables and supplementary files (Rummagene). Names were converted to human gene symbols, whatever the organism studied; row order is not kept.

Column: aaw2880_Table_S4.xls-Table_S4-Unnamed_6
Caption: Table S4A
Genes (22): CASZ1, PRKACA, ECE1, PCDHA2, HLA-A, NFIX, NFATC1, NR4A2, H1-8, NACC2, HTRA1, KHDRBS3, INHBB, GSE1, ARHGEF16, ZIC4, C15orf62, ADA2, ACKR3, PTCH1, KIF26A, PKHD1

Column: aaw2880_Table_S5.xls-Table_S5-Unnamed_1
Caption: Table S5A
Genes (10): ADA2, NR4A2, KIF26A, NFIX, CASZ1, PCDHA2, NACC2, PKHD1, NFATC1, KHDRBS3

Column: aaw2880_Table_S6.xls-Table_S6-Unnamed_1
Caption: Table S6
Genes (13): NR4A2, NFATC1, ECE1, PCDHA2, KIF26A, ACKR3, GSE1, NFIX, ADA2, NACC2, ARHGEF16, CASZ1, PKHD1

Column: aaw2880_Table_S3.xls-Table_S3-Unnamed_6
Caption: Table S3A
Genes (38): NACC2, KIF26A, PDCD2, PXDN, ZFP37, NFIX, PRKACA, TDRD5, PTCH1, ECE1, PAQR4, UNCX, DBF4B, ARHGEF16, HLA-A, C17orf107, PKHD1, CASZ1, ACKR3, KHDRBS3, AGAP3, NFATC1, SHANK2, PAX3, TET3, C15orf62, NPR3, ADA2, NR4A2, GSE1, INHBB, HTRA1, ZNF341, ZIC4, PCDHA2, H1-8, DMRT3, GNAS
